Paper: PMC9741503
Gene lists read by software from the paper's tables and supplementary files (Rummagene). Names were converted to human gene symbols, whatever the organism studied; row order is not kept.

Column: ACEL-21-e13736-s001.docx-3-Target
Caption: or had missingness on covariates, resulting in an analytic sample of 2854 participants (Figure **S1**)  Appendix S1  Click here for additional data file
Genes (8): CCDC80 CD59 FSTL3 GDF15 NET1 PTN RSPO3 TIMP1

Column: ACEL-21-e13736-s001.docx-4-Target
Caption: or had missingness on covariates, resulting in an analytic sample of 2854 participants (Figure **S1**)  Appendix S1  Click here for additional data file
Genes (10): CCL5 CD59 CDON CRK EGFR GDF15 GPI MMP7 SECTM1 SMOC1

Column: ACEL-21-e13736-s001.docx-6-Target
Caption: or had missingness on covariates, resulting in an analytic sample of 2854 participants (Figure **S1**)  Appendix S1  Click here for additional data file
Genes (8): CCL5 CD59 CDON CXCL9 GDF15 GPI MMP7 SMOC1
